Gene lists read by software from the paper's tables and supplementary files (Rummagene). Names were converted to human gene symbols, whatever the organism studied; row order is not kept.

Genes (15): CACNA1E, DRD2, EN1, FGF13, FOXA2, KCNB1, KCNJ6, NR4A2, RAB3C, RET, RIMBP2, SLC18A2, SLC6A3, SYNGR3, UNC13C
Column: PD2023-6755569.nxml--Gene_symbol
Caption: greater than or equal to 4, and SLC18A2 got the highest degree of 9 (**Table 4**)  The information of the top 15 hub genesSLC18A2SLC6A3KCNJ6FOXA2NR4A2CACNA1EDRD2RETEN1FGF13SYNGR3RIMBP2UNC13CKCNB1RAB3C

Paper: PMC10121343
